Paper: PMC12337709 (part 8 of 9)
Gene lists read by software from the paper's tables and supplementary files (Rummagene). Names were converted to human gene symbols, whatever the organism studied; row order is not kept.

Column: mmc3.xlsx-Wild-type_vs_RAG1_KO_spleen-Unnamed_1
Genes (1824): ABCA1, ABCC1, ABCC4, ABCC5, ABCD2, ABCG1, ABRACL, ABTB2, ABTB3, ACAP2, ACO1, ACOD1, ACP5, ACSL1, ACSL4, ACTB, ACTG1, ACTN1, ACTR2, ACTR3, ACVR2A, ADAM10, ADD3, ADGRG6, ADIPOR2, ADK, ADNP, ADSS2, AEBP2, AFF2, AFF4, AGAP1, AGFG1, AIF1L, AIMP1, AKAP13, AKAP6, AKAP9, AKIRIN2, AKR1B1, AKT1, ALCAM, ALDOC, ALOX5AP, ALS2CL, ALYREF, AMBRA1, AMMECR1, ANGPT1, ANKH, ANKRD10, ANKRD11, ANKRD12, ANKRD13A, ANKRD17, ANKRD44, ANO5, ANP32A, ANP32B, ANTXR2, ANXA1, ANXA11, ANXA2, ANXA5, AOAH, AP1S2, AP2A2, AP2B1, AP2M1, AP2S1, AP3B1, AP3D1, AP3M1, APBB1IP, APC, APLP2, APP, APPL2, ARAP2, ARB2A, ARF1, ARF4, ARF6, ARFGEF1, ARGLU1, ARHGAP10, ARHGAP12, ARHGAP15, ARHGAP17, ARHGAP18, ARHGAP21, ARHGAP22, ARHGAP24, ARHGAP31, ARHGAP5, ARHGAP6, ARHGDIA, ARHGDIB, ARHGEF12, ARHGEF18, ARHGEF3, ARHGEF6, ARHGEF7, ARID1B, ARID2, ARID3A, ARID4A, ARID4B, ARID5B, ARIH2, ARL15, ARL4A, ARL4C, ARL6, ARL6IP5, ARPC1B, ARPC2, ARPC3, ARPC4, ARPC5, ARRDC2, ARRDC3, ASAP1, ASCC3, ASH1L, ASPH, ASPM, ASS1, ASXL2, ATAD2B, ATF2, ATF3, ATF4, ATF7IP, ATL2, ATP10A, ATP11A, ATP11C, ATP1A1, ATP1B1, ATP1B3, ATP2A2, ATP2A3, ATP2B1, ATP5F1B, ATP5F1C, ATP5F1D, ATP5F1E, ATP5MC1, ATP5MC3, ATP5ME, ATP5MF, ATP5MG, ATP5MJ, ATP5MK, ATP5PB, ATP5PD, ATP5PF, ATP5PO, ATP6AP1, ATP6V0A1, ATP6V0B, ATP6V0C, ATP6V0D2, ATP6V0E1, ATP6V1A, ATP6V1B2, ATP6V1E1, ATP6V1G1, ATP7A, ATP8A1, ATP8B4, ATP9B, ATRN, ATRX, ATXN1, ATXN2, ATXN3, ATXN7L1, AUTS2, AZIN1, B2M, BABAM2, BACH1, BACH2, BAG3, BANK1, BASP1, BAZ1A, BAZ1B, BAZ2B, BBX, BCAP29, BCAS3, BCAT1, BCL11A, BCL11B, BCL2, BCL2A1, BHLHE40, BICD2, BIN1, BIRC2, BIRC6, BLTP1, BMP2K, BNIP3L, BOD1L1, BOLA3, BORCS6, BPTF, BRAF, BRD1, BRD2, BRSK1, BRWD1, BSG, BST1, BTBD9, BTG1, BTG2, BZW2, C11orf58, C12orf57, C1QA, C1QB, C1QBP, C1QC, C5AR1, C5orf24, CA2, CACYBP, CADM1, CALCRL, CALM1, CALM2, CALR, CAMK1D, CAMK2D, CAMK2G, CANX, CAP1, CAPRIN1, CAPZA1, CAPZA2, CAPZB, CARD11, CARD9, CARHSP1, CARS1, CASK, CASP8AP2, CAST, CBFB, CBLB, CBX3, CCAR1, CCDC50, CCDC6, CCDC88A, CCDC88C, CCL17, CCL19, CCL21, CCL26, CCL4, CCND1, CCNG2, CCNI, CCNL1, CCNY, CCPG1, CCR2, CCSER1, CCT2, CCT3, CCT4, CCT5, CCT6A, CD164, CD274, CD300LG, CD3D, CD44, CD47, CD48, CD63, CD74, CD81, CD82, CD99, CDC42, CDC42SE2, CDC5L, CDC73, CDH13, CDH2, CDK11B, CDK13, CDK14, CDK17, CDK5RAP1, CDK5RAP2, CDK6, CDKAL1, CDKN1A, CDKN1B, CDV3, CEBPA, CEBPB, CELF1, CELF2, CENPE, CENPF, CEP85L, CERT1, CHCHD10, CHCHD2, CHCHD3, CHD2, CHD4, CHD7, CHD9, CHMP4B, CHST11, CHST15, CHST2, CHSY1, CHURC1, CISD2, CISH, CKAP4, CKB, CKS1B, CLASP2, CLIC2, CLINT1, CLIP1, CLTA, CLTC, CLU, CMIP, CMPK2, CMTM3, CMTM7, CMTR1, CNBP, CNNM2, CNOT1, CNOT2, CNPY3, CNTRL, COG5, COL1A1, COP1, COPS2, COPS9, CORO1C, COTL1, COX17, COX4I1, COX5A, COX5B, COX6A1, COX6C, COX7A2, COX7B, COX7C, COXFA4, CPEB2, CPEB3, CPNE8, CPT1A, CREB3L2, CREB5, CREBBP, CRELD2, CREM, CRIM1, CRIP1, CSDE1, CSF1R, CSF2RA, CSF3R, CSK, CSNK1A1, CSNK1D, CSNK2A2, CSRNP1, CST3, CSTA, CTBP1, CTDP1, CTDSPL, CTNNA1, CTNNB1, CTSA, CTSB, CTSC, CTSD, CTSH, CTSS, CTSV, CTSZ, CUL3, CUX1, CWC22, CX3CL1, CXCL13, CXCR4, CYBA, CYBB, CYCS, CYFIP1, CYP7B1, CYRIA, CYRIB, CYSTM1, CYTH1, CYTH4, DAB1, DAB2, DAD1, DAPK1, DAPP1, DARS1, DAZAP1, DBI, DCAF6, DCLK2, DCLK3, DDIT4, DDRGK1, DDX17, DDX3X, DDX46, DDX5, DDX6, DDX60, DEK, DENND1A, DENND1B, DENND4A, DENND4C, DENND5A, DENND5B, DERL3, DGKD, DGKH, DHRS7, DHRSX, DIAPH2, DIDO1, DIO2, DIP2B, DISC1, DLG1, DMXL1, DNAAF9, DNAJA1, DNAJA2, DNAJA4, DNAJB1, DNAJB11, DNAJB6, DNAJC1, DNAJC13, DNAJC3, DNAJC8, DNASE2B, DNMT3A, DOCK2, DOCK4, DOCK8, DPEP2, DRAM1, DSTN, DUSP1, DUSP16, DUSP5, DUSP7, DYNC1H1, DYRK1A, EBAG9, EBF1, ECM1, EDEM1, EDEM3, EDF1, EEF1A1, EEF1B2, EEF1D, EEF1G, EEF2, EEPD1, EFHD1, EFNB2, EGLN1, EGLN3, EGR1, EGR3, EHBP1, EHD3, EHMT1, EIF1, EIF2B3, EIF2S2, EIF2S3, EIF3A, EIF3E, EIF3F, EIF3G, EIF3H, EIF3J, EIF3K, EIF3L, EIF3M, EIF4A2, EIF4B, EIF4EBP1, EIF4EBP3, EIF4G2, EIF4G3, EIF4H, EIF5, EIF5A2, EIF5B, ELF1, ELL, ELMO1, ELOB, EMILIN2, EML4, EMP1, ENAH, ENO1, EP300, EPB41L2, EPN2, EPRS1, EPS15, EPS8, EPSTI1, ERBIN, ERC1, ERGIC1, ERH, ERLEC1, ERO1B, ERP29, ESRRG, ESYT1, ETS1, ETS2, ETV6, EVI2A, EVL, EXD3, EXOC2, EXOC4, EXOC6, EXT1, EZH2, EZR, F10, F13A1, F3, F5, FABP3, FAM107B, FAM120A, FAM133B, FAM13A, FAM13B, FANCD2, FAP, FAR1, FBRSL1, FBXL5, FBXO11, FBXW11, FCER1G, FCHO2, FER, FERMT1, FGD4, FGL2, FKBP11, FKBP1A, FKBP4, FKBP5, FLI1, FLNB, FLVCR2, FMNL2, FMR1, FN1, FNBP1, FNDC3A, FNDC3B, FNIP1, FOS, FOSL2, FOXG1, FOXN3, FOXO1, FOXP1, FRY, FRYL, FSTL1, FTH1, FUBP1, FYB1, FYN, G0S2, GAB1, GAB2, GAB3, GADD45B, GAK, GALNT1, GAPDH, GAS7, GBE1, GCLC, GDA, GIGYF2, GINM1, GIT2, GLCCI1, GLRX, GLS2, GMDS, GNA13, GNAI1, GNAI2, GNAI3, GNAS, GNB1, GNB4, GNG5, GNLY, GNS, GOLGA4, GOLM2, GPCPD1, GPI, GPR137B, GPR183, GPR65, GPRIN3, GPX1, GRB10, GRB2, GRID1, GRID2, GSPT2, GSTA3, H1-0, H1-10, H2AZ1, H3-3B, H3-5, HBA1, HBE1, HCLS1, HDAC4, HDAC9, HDGF, HDLBP, HECA, HECTD1, HELZ, HERC1, HERC2, HERC3, HERPUD1, HES1, HEXIM1, HHEX, HIF1A, HIGD2A, HIPK2, HIPK3, HIVEP1, HK2, HLA-DMA, HLX, HM13, HMCES, HMGB1, HMGB2, HMGCR, HMGCS1, HMGN1, HMGN4, HMGN5, HMOX1, HNRNPA1, HNRNPA2B1, HNRNPA3, HNRNPAB, HNRNPDL, HNRNPH1, HNRNPH3, HNRNPM, HNRNPR, HNRNPU, HOMER1, HOOK3, HOPX, HPGD, HRAS, HS6ST1, HSBP1, HSP90AA1, HSP90B1, HSPA2, HSPA4, HSPA4L, HSPA5, HSPA8, HSPB9, HSPD1, HSPE1, HSPH1, HTRA1, HVCN1, HYOU1, HYPK, ICOSLG, ID2, IFI27L2, IFI30, IFI35, IFI6, IFIH1, IFIT5, IFITM5, IFNAR1, IFNAR2, IFNGR1, IFNGR2, IFRD1, IGF1R, IGF2BP3, IGF2R, IGLL1, IKZF1, IL10RA, IL10RB, IL13RA2, IL15, IL18, IL1R2, IL1RAP, IL2RA, IL2RG, IL4I1, IL6, ILRUN, IMPA2, INCENP, INF2, INHBA, INO80, INPP4A, INPP5A, INPP5D, IPO7, IQGAP2, IQGAP3, IQSEC1, IRAK2, IRF1, IRF2, IRF2BP2, IRF7, IRF8, ITCH, ITGA4, ITGAV, ITGB1, ITGB2, ITM2A, ITPR1, ITPR2, ITSN1, JAK1, JAK2, JARID2, JCHAIN, JMJD1C, JPT1, JUN, JUND, KANSL1L, KARS1, KAT2B, KCNB2, KCNJ6, KCNMA1, KCNQ5, KDELR2, KDM4B, KDM4C, KDM7A, KIAA0232, KIAA0930, KIAA1217, KIAA1671, KIF13A, KIF13B, KLC1, KLF12, KLF13, KLF2, KLF6, KLHL29, KLHL5, KMT2C, KMT2E, KPNA4, KPNB1, KTN1, LAMA3, LAMP1, LAMP2, LAMTOR2, LAPTM4A, LAPTM5, LARP4B, LASP1, LBR, LCP1, LCP2, LDB2, LDHA, LDHB, LDLRAD4, LFNG, LGALS3, LGMN, LHFPL1, LIPA, LITAF, LMAN1L, LMNB2, LPAR6, LPCAT1, LPIN2, LPP, LRBA, LRP1, LRP12, LRP5, LRPPRC, LRRFIP1, LRRFIP2, LUC7L, LUC7L2, LUC7L3, LY6E, LY75, LY86, LY96, LYN, LYST, MACF1, MAD1L1, MAFB, MAFK, MAGOH, MAML2, MAML3, MAMLD1, MAN1A1, MAN1A2, MAN2A1, MANF, MAP3K1, MAP3K5, MAP3K7, MAP3K8, MAP4K3, MAP4K4, MAP7D3, MAPK14, MAPK3, MAPRE1, MAPRE2, MARCKS, MARCKSL1, MARCO, MARK3, MATR3, MBNL1, MBNL3, MBP, MCC, MCF2L, MCL1, MCTP2, MCU, MDFIC, MDH2, MDM2, ME1, MECR, MED13L, MED29, MEF2A, MEF2C, MEF2D, MERTK, MGAT4A, MGAT5, MGAT5B, MGST1, MIA3, MICOS10, MICU2, MIF, MINDY3, MITF, MLLT10, MMP7, MMP9, MNAT1, MOB1B, MOB2, MON2, MORC4, MPEG1, MPP7, MPZL1, MRAS, MRI1, MRPL12, MRPL33, MRPL51, MRPL54, MRPL57, MRPL9, MRPS21, MRPS6, MRTFB, MS4A4A, MSC, MSI2, MSN, MT-ATP6, MT-CO1, MT-CO2, MT-CO3, MT-CYB, MT-ND1, MT-ND2, MT-ND3, MT-ND4, MT-ND5, MT-ND6, MTPN, MTSS1, MX1, MXD1, MXD4, MXI1, MYCBP, MYCBP2, MYH9, MYL12A, MYL6, MYLIP, MYO18B, MYO1F, MYO9A, MYO9B, MYOF, MZB1, NAAA, NACA, NADK, NAP1L1, NARF, NAV3, NCK1, NCOA1, NCOA2, NCOA3, NCOA4, NCOA7, NCOR1, NCOR2, NDEL1, NDFIP1, NDFIP2, NDRG1, NDUFA1, NDUFA13, NDUFA2, NDUFAB1, NDUFB10, NDUFB2, NDUFB4, NDUFB5, NDUFB6, NDUFB8, NDUFC2, NDUFS5, NECAP2, NEDD9, NEK6, NET1, NEU3, NF1, NFATC3, NFE2L2, NFKB1, NFKBIA, NFKBIZ, NHSL1, NIBAN1, NME2, NMI, NMRK2, NONO, NOP58, NOS2, NOTCH2, NPC2, NPM1, NPTN, NR1D2, NR4A2, NR4A3, NRIP1, NRK, NRP1, NRP2, NSA2, NSD3, NUAK1, NUCB2, NUCKS1, NUCLEOLIN, NUDT16L1, NUFIP2, NUS1, NUSAP1, OASL, OAT, OAZ1, OGT, ORC1, OSBPL10, OSBPL3, OSBPL8, OSBPL9, OTUD1, OXCT1, OXR1, P2RY8, PA2G4, PABPC1, PACSIN2, PAG1, PAK2, PAK3, PAN3, PANK3, PAPOLB, PAPSS1, PARD3, PARD3B, PARP1, PARP8, PARVB, PCF11, PCMTD1, PCNA, PCNT, PCNX1, PDAP1, PDCD4, PDCD6IP, PDE3B, PDE4B, PDE4D, PDE7A, PDE7B, PDE8A, PDGFA, PDIA3, PDIA4, PDIA6, PDLIM5, PDPK1, PDS5A, PDS5B, PDXK, PEBP1, PECAM1, PELI3, PEPD, PER2, PFDN1, PFDN2, PFDN6, PFKFB3, PFKP, PGAM1, PGAP1, PGK2, PGLS, PHACTR2, PHACTR3, PHF2, PHF20, PHF20L1, PHF21A, PHF3, PHIP, PHTF2, PIAS1, PICALM, PID1, PIK3AP1, PIK3CB, PIK3R1, PIK3R5, PIM3, PIP4K2A, PITPNA, PKIG, PKLR, PKN2, PLA2G15, PLA2G4A, PLA2R1, PLBD1, PLBD2, PLCG2, PLCL2, PLEK, PLEKHA5, PLEKHO2, PLIN2, PLOD1, PLOD2, PLSCR1, PLXNA1, PLXNB2, PLXNC1, PLXND1, PMAIP1, PNISR, PNN, PNRC1, PNRC2, POLA1, POLD4, POLR2L, POU2F1, PPARG, PPDPF, PPFIA1, PPIA, PPIB, PPIG, PPM1H, PPP1CB, PPP1R12A, PPP2R2D, PPP2R5C, PPP2R5E, PPP3CA, PPP3R1, PPT1, PRDM1, PRDM2, PRDX1, PRDX4, PRDX6, PRELID1, PREX1, PRKACB, PRKAG2, PRKAR1A, PRKAR2A, PRKCB, PRKCD, PRKCE, PRKCQ, PRKD1, PRKN, PRKX, PRNP, PRP4K, PRPF40A, PRR5, PRRC2C, PSAP, PSIP1, PSMA2, PSMA3, PSMA4, PSMA6, PSMA7, PSMB1, PSMB2, PSMB4, PSMB5, PSMB7, PSMD7, PSME1, PSPC1, PSTPIP1, PTBP1, PTEN, PTGES3, PTGS2, PTK2, PTMA, PTPN1, PTPN2, PTPN4, PTPN6, PTPRC, PTPRJ, PTPRK, PTPRM, PTPRS, PUM1, PUM2, QKI, QPCT, QTMAN, R3HDM1, RAB10, RAB14, RAB1B, RAB20, RAB2A, RAB5C, RAB6A, RAB7A, RAB8B, RABEP1, RABGAP1L, RAC1, RAC2, RACK1, RAD51B, RAG1, RALBP1, RALGDS, RAN, RANBP1, RAP1A, RAP1B, RAP1GDS1, RAP2C, RAPGEF2, RAPGEF6, RASA2, RASA3, RASAL2, RASGEF1A, RASGEF1B, RASGRP1, RASSF2, RASSF3, RB1CC1, RBBP4, RBBP6, RBM10, RBM23, RBM25, RBM26, RBM3, RBM33, RBM47, RBMS1, RBMXL1, RBPJ, RCOR1, RCSD1, RDX, REL, RELCH, RERE, REV1, REV3L, RFTN1, RGS1, RGS18, RGS2, RHOA, RHOB, RHOQ, RIN2, RIN3, RIOK3, RIPK1, RIPK2, RNASE6, RNASEK, RNASET2, RNF13, RNF130, RNF144B, RNF150, RNF19A, RNF213, RNGTT, RNH1, ROCK1, ROCK2, ROMO1, RP2, RPL10A, RPL11, RPL12, RPL13, RPL14, RPL15, RPL17, RPL18A, RPL19, RPL21, RPL22, RPL22L1, RPL23, RPL24, RPL26L1, RPL27, RPL27A, RPL29, RPL3, RPL30, RPL31, RPL32, RPL34, RPL35, RPL35A, RPL36, RPL36AL, RPL37, RPL37A, RPL38, RPL39L, RPL4, RPL5, RPL6, RPL7, RPL7A, RPL8, RPL9, RPLP0, RPLP1, RPLP2, RPN1, RPN2, RPS10, RPS11, RPS12, RPS13, RPS14, RPS15, RPS15A, RPS16, RPS17, RPS2, RPS20, RPS21, RPS23, RPS24, RPS26, RPS27A, RPS28, RPS29, RPS3, RPS3A, RPS4Y1, RPS6, RPS6KA2, RPS6KA3, RPS6KA5, RPS7, RPS8, RPSA2, RRAGD, RRBP1, RREB1, RSAD2, RSBN1L, RSRC2, RSRP1, RTF2, RTN4, RUBCNL, RUNX1, RYBP, S100A11, S100A12, S100A6, SAMSN1, SARAF, SASH1, SAT1, SATB1, SBF2, SBNO1, SCAF11, SCAMP1, SCPEP1, SDC4, SDCBP, SDF4, SEC11C, SEC14L1, SEC61B, SEC61G, SEC62, SEC63, SELENOS, SELENOW, SEMA3C, SEMA3D, SEPTIN11, SEPTIN2, SEPTIN5, SEPTIN6, SEPTIN7, SEPTIN9, SERBP1, SERF1B, SERF2, SERP1, SERPING1, SERTAD2, SET, SETD5, SF3B1, SFPQ, SGK1, SGK3, SGMS1, SH2D6, SH3BGRL, SH3BGRL3, SH3BP5, SH3KBP1, SH3PXD2A, SHISA5, SHTN1, SIK1, SIK2, SIPA1L2, SKAP2, SKI, SLA, SLC10A7, SLC12A4, SLC16A3, SLC22A23, SLC23A2, SLC24A4, SLC25A3, SLC25A5, SLC25A6, SLC2A14, SLC2A9, SLC35B2, SLC37A4, SLC38A1, SLC38A2, SLC40A1, SLC43A2, SLC45A4, SLC4A7, SLC5A3, SLC6A6, SLC7A5, SLC7A6, SLC8A1, SLC9A9, SLIRP, SLK, SMAP1, SMAP2, SMARCA2, SMARCA5, SMARCC1, SMC2, SMC3, SMC4, SMCHD1, SMIM14, SMOX, SMPD1, SNAP91, SNRPD1, SNRPD3, SNRPE, SNRPF, SNTB1, SNX10, SNX13, SNX17, SNX2, SNX24, SNX29, SNX9, SOCS1, SOCS3, SOD1, SON, SORBS1, SOX5, SP3, SPAG9, SPCS3, SPEN, SPI1, SPOPL, SPPL2A, SPRED1, SPRED2, SPTBN1, SPTY2D1, SQSTM1, SREK1, SRGN, SRI, SRRM1, SRSF1, SRSF10, SRSF11, SRSF3, SRSF6, SSB, SSR1, SSR2, SSR3, ST3GAL6, ST6GAL1, ST8SIA4, STAB1, STAG1, STAG2, STARD3NL, STAT1, STAT3, STIM2, STK10, STK17B, STK24, STK26, STK3, STMN1, STOM, STRN3, STT3B, STX2, STXBP5, SULT1E1, SUMO2, SUSD6, SUZ12, SVBP, SVIL, SWAP70, SYF2, SYNCRIP, SYNE3, SYNGR3, SYNJ1, TAB3, TACC3, TAF3, TAGAP, TALDO1, TAOK3, TAP1, TAP2, TAPBP, TAX1BP1, TBC1D14, TBC1D15, TBC1D22A, TBC1D5, TBC1D8, TBL1X, TBL1XR1, TBXAS1, TCEA1, TCERG1, TCF12, TCF20, TCF7, TCF7L2, TCIRG1, TCP1, TDRD3, TENM3, TENT2, TENT5A, TENT5C, TET1, TET2, TF, TFEC, TFPI2, TGFB1, TGFBI, TGFBR2, TGM4, THOC2, THRAP3, THSD4, THYN1, TIA1, TIAM1, TIAM2, TIMM13, TIMP2, TIMP3, TIPARP, TKTL1, TLE4, TLK1, TLN1, TLN2, TM9SF2, TM9SF3, TMED10, TMED2, TMED7, TMEM123, TMEM131, TMEM131L, TMEM135, TMEM258, TMEM87A, TMPO, TMSB15B, TMSB4X, TMTC2, TNFAIP2, TNFAIP3, TNFAIP8, TNFRSF11A, TNFRSF21, TNIP1, TNIP2, TNKS, TNPO1, TNRC6B, TNRC6C, TOMM20, TOMM5, TOMM6, TOMM7, TOP1, TOP2A, TOP2B, TOX, TPI1, TPK1, TPM3, TPP1, TPR, TPT1, TPX2, TRA2A, TRA2B, TRAF3, TRAFD1, TRAK1, TRAM1L1, TRANK1, TRAPPC9, TRERF1, TRIB1, TRIM25, TRIO, TRIP11, TRIP12, TRPM7, TRPS1, TSC22D1, TSC22D4, TSPAN18, TSPAN4, TTC3, TTYH3, TUBA1A, TUBB4B, TUT4, TXN, TXNDC5, TXNRD1, U2SURP, UBA52, UBB, UBE2D2, UBE2D3, UBE2E1, UBE2F, UBE2H, UBE2J1, UBE2L3, UBE2Q1, UBE2Q2, UBE2U, UBE2W, UBE3C, UBL3, UBL5, UBQLN1, UBR3, UBR5, UBXN4, UGP2, UHRF1, UPF1, UPF2, UQCR10, UQCR11, UQCRB, UQCRHL, UQCRQ, URM1, USP10, USP15, USP18, USP22, USP25, USP34, USP6NL, USP8, USP9Y, UST, UTP3, UTRN, UVRAG, VAPB, VAV3, VCAM1, VCAN, VCL, VCP, VDAC2, VGLL4, VIM, VMP1, VPS13B, VPS13D, VPS26A, VTI1A, WAC, WAPL, WDFY2, WDFY3, WDFY4, WDR1, WDR20, WDR7, WIPF1, WNK1, WTAP, WWOX, WWP1, XBP1, XDH, XPO1, XYLT1, YBX1, YTHDC1, YWHAB, YWHAE, YWHAG, YWHAQ, YWHAZ, ZBTB46, ZC3H11A, ZC3H12A, ZC3H12C, ZC3H13, ZC3H15, ZC3HAV1, ZCCHC24, ZDHHC14, ZDHHC17, ZDHHC20, ZEB1, ZEB2, ZFAND3, ZFAND5, ZFC3H1, ZFHX3, ZFP36L1, ZFP36L2, ZMIZ1, ZMYND11, ZMYND8, ZNF207, ZNF217, ZNF326, ZNF385B, ZNF407, ZNF516, ZNF593, ZNF644, ZNF704, ZNF706, ZNF827, ZNFX1, ZNRF1, ZNRF2, ZSWIM6, ZYX

Column: mmc3.xlsx-Wild-type_vs_RAG1_KO_Myeloid-Unnamed_1
Genes (1895): ABCA1, ABCB1, ABCC1, ABCC5, ABCD2, ABCG1, ABHD12, ABI3, ABRACL, ABTB2, ABTB3, ACAP2, ACO1, ACOD1, ACOX1, ACP5, ACSL1, ACSL4, ACTA2, ACTB, ACTG1, ACTN1, ACTR2, ACTR3, ACVR2A, ADAM10, ADGRG6, ADIPOR2, ADK, ADNP, ADRB2, ADSS2, AEBP2, AFF2, AFF4, AFG2A, AFG3L2, AFTPH, AGAP1, AGFG1, AIF1L, AKAP13, AKAP6, AKAP9, AKIRIN2, AKR1B1, AKT1, ALAS1, ALCAM, ALDOC, ALOX5AP, ALS2CL, AMBRA1, AMMECR1, ANAPC2, ANGPT1, ANKH, ANKRD10, ANKRD11, ANKRD12, ANKRD13A, ANKRD17, ANKRD44, ANO5, ANP32B, ANTXR2, ANXA1, ANXA11, ANXA2, ANXA5, AOAH, AP1G1, AP1S2, AP2A2, AP2B1, AP2M1, AP2S1, AP3B1, AP3D1, AP3M1, APBB1IP, APC, APLP2, APP, APPL2, ARAP2, ARB2A, ARF1, ARF4, ARF6, ARFGEF1, ARGLU1, ARHGAP10, ARHGAP12, ARHGAP15, ARHGAP17, ARHGAP18, ARHGAP21, ARHGAP26, ARHGAP28, ARHGAP31, ARHGAP32, ARHGAP5, ARHGAP6, ARHGDIA, ARHGEF18, ARHGEF3, ARHGEF6, ARHGEF7, ARID1B, ARID2, ARID4A, ARID4B, ARID5B, ARIH2, ARL15, ARL4A, ARL4C, ARL6, ARL6IP1, ARL6IP5, ARPC1B, ARPC2, ARPC3, ARPC4, ARPC5, ARRDC2, ARRDC3, ASAH1, ASAP1, ASAP2, ASCC3, ASH1L, ASS1, ASXL2, ATAD2B, ATF2, ATF3, ATF4, ATF7IP, ATL2, ATP10A, ATP10D, ATP11A, ATP11C, ATP13A3, ATP1A1, ATP1B1, ATP1B3, ATP2A2, ATP2B1, ATP2B4, ATP5F1B, ATP5F1D, ATP5F1E, ATP5MC3, ATP5ME, ATP5MF, ATP5MG, ATP5MJ, ATP5PB, ATP5PF, ATP6AP1, ATP6AP2, ATP6V0A1, ATP6V0B, ATP6V0C, ATP6V0D2, ATP6V0E1, ATP6V1A, ATP6V1B2, ATP6V1C1, ATP6V1E1, ATP6V1G1, ATP7A, ATP8A1, ATP8B4, ATP9B, ATRN, ATRX, ATXN1, ATXN2, ATXN3, ATXN7L1, AUH, AXL, AZIN1, B2M, BABAM2, BACH1, BAG3, BANK1, BASP1, BAZ1A, BAZ1B, BAZ2B, BBX, BCAP29, BCAS3, BCAT1, BCL2, BCL2A1, BCL6, BHLHE40, BICD2, BIN1, BIRC2, BIRC6, BLTP1, BMP2K, BNIP3L, BOD1L1, BORCS6, BPTF, BRAF, BRD1, BRD2, BRWD1, BRWD3, BSG, BST1, BTBD9, BTG1, BTG2, BTRC, BZW2, C1QA, C1QB, C1QC, C4A, C5AR1, C5orf24, CA2, CACUL1, CADM1, CADM2, CALCRL, CALM1, CALM2, CALR, CAMK1D, CAMK2D, CAMK2G, CAMKMT, CANX, CAP1, CAPN3, CAPRIN1, CAPZA2, CAPZB, CARD11, CARD9, CARHSP1, CARS1, CASK, CASP8AP2, CAST, CBFB, CBLB, CCAR1, CCDC152, CCDC50, CCDC6, CCDC88A, CCDC88C, CCDC93, CCL17, CCL19, CCL21, CCL26, CCL4, CCND1, CCND2, CCNG2, CCNI, CCNL1, CCNL2, CCNY, CCPG1, CCR2, CCSER1, CD164, CD274, CD2AP, CD300LG, CD36, CD38, CD44, CD47, CD48, CD63, CD74, CD81, CD82, CD99, CDC14B, CDC42, CDC42SE2, CDC5L, CDC73, CDH13, CDH2, CDK11B, CDK13, CDK17, CDK19, CDK5RAP1, CDK6, CDKAL1, CDKN1A, CDKN1B, CDV3, CEBPA, CEBPB, CELF1, CELF2, CENPU, CEP170, CEP85L, CERT1, CHCHD2, CHCHD3, CHD2, CHD4, CHD7, CHD9, CHM, CHMP4B, CHN2, CHST11, CHST13, CHST15, CHST9, CHSY1, CHUK, CISD2, CISH, CITED4, CKB, CLASP2, CLCN5, CLIC2, CLINT1, CLIP1, CLTA, CLTC, CLU, CMIP, CMKLR1, CMPK2, CMTM3, CMTM6, CMTM7, CMTR1, CNBP, CNDP2, CNNM2, CNOT1, CNOT2, CNPY3, CNTRL, COG5, COMMD10, COP1, CORO1C, COTL1, COX4I1, COX5A, COX5B, COX6A1, COX6C, COX7A2, COX7B, COX7C, COXFA4, CPEB2, CPEB3, CPNE8, CPT1A, CREB5, CREBBP, CREG1, CREM, CRHR2, CRIM1, CRIP1, CSDE1, CSF1R, CSF2RA, CSF3R, CSNK1A1, CSRNP1, CST3, CSTA, CTBP1, CTDP1, CTDSPL, CTNNA1, CTNNB1, CTSA, CTSB, CTSC, CTSD, CTSH, CTSS, CTSV, CTSZ, CUL3, CUL4A, CUX1, CWC22, CWC27, CX3CL1, CXCL13, CXCR4, CYB5A, CYBA, CYBB, CYFIP1, CYP3A4, CYP3A5, CYP7B1, CYRIA, CYRIB, CYSLTR2, CYSTM1, CYTH1, CYTH4, DAB2, DAPK1, DAZAP1, DAZAP2, DCAF5, DCAF6, DCLK3, DDHD1, DDIT4, DDX17, DDX3X, DDX46, DDX5, DDX6, DDX60, DEK, DENND1A, DENND1B, DENND2B, DENND4A, DENND4C, DENND5A, DGKH, DHRS7, DHRSX, DIAPH2, DIDO1, DIO2, DIP2A, DIP2B, DISC1, DLG1, DMXL1, DNAAF9, DNAJA1, DNAJA4, DNAJB1, DNAJB6, DNAJC1, DNAJC13, DNAJC3, DNAJC8, DNASE2B, DNMT3A, DOCK1, DOCK2, DOCK3, DOCK4, DOCK8, DOCK9, DPEP2, DPH6, DPP4, DPY19L1, DRAM1, DSE, DSTN, DTNBP1, DTX3L, DUSP1, DUSP10, DUSP16, DUSP5, DUSP7, DYNC1H1, DYNC1I2, DYRK1A, ECM1, EDF1, EEF1A1, EEF1B2, EEF1D, EEF1G, EEF2, EEPD1, EFHD1, EFNB2, EGLN1, EGLN3, EGR1, EGR3, EHBP1, EHD3, EHMT1, EIF1, EIF2B3, EIF2S2, EIF3A, EIF3E, EIF3H, EIF3K, EIF3M, EIF4A2, EIF4EBP1, EIF4EBP3, EIF4G2, EIF4G3, EIF5, EIF5B, ELF1, ELL, ELMO1, EMILIN2, EML4, EMP1, ENAH, ENO1, EP300, EPB41L2, EPC1, EPN2, EPS15, EPS8, EPSTI1, ERBIN, ERC1, ERGIC1, ERP29, ESRRG, ESYT1, ETS2, ETV6, EVI2A, EVI5, EVL, EXD3, EXOC2, EXOC4, EXOC6, EXT1, EZH2, F10, F13A1, F3, F5, FABP3, FABP7, FAF1, FAM107B, FAM120A, FAM13A, FAM13B, FAM193A, FANCD2, FAP, FAR1, FARP1, FARS2, FBRSL1, FBXL5, FBXO11, FBXO33, FBXW11, FCER1G, FCHO2, FER, FERMT1, FGD4, FGL2, FHIT, FILIP1, FKBP15, FKBP1A, FKBP4, FKBP5, FLI1, FLNB, FLVCR2, FMNL2, FMR1, FN1, FNBP1, FNDC3A, FNDC3B, FNIP1, FOS, FOSL2, FOXG1, FOXN2, FOXN3, FOXO1, FOXP1, FRY, FRYL, FSTL1, FTH1, FUBP1, FUT8, FXR1, FYB1, FYN, G0S2, GAB1, GAB2, GAB3, GADD45B, GAK, GALNT1, GAPDH, GAPVD1, GAS7, GBE1, GBF1, GCLC, GCNT1, GDA, GDI1, GIGYF2, GINM1, GIT2, GLCCI1, GLRX, GLS2, GM2A, GMDS, GNA13, GNAI1, GNAI2, GNAI3, GNAQ, GNAS, GNB1, GNB4, GNG11, GNG5, GNPTAB, GNS, GOLGA4, GPATCH8, GPBP1L1, GPCPD1, GPHN, GPI, GPR137B, GPR183, GPR34, GPR65, GPRIN3, GPX1, GPX3, GRB10, GRB2, GREB1L, GRID1, GRID2, GSTA3, GSTM3, H3-3B, H3-5, HADH, HAS2, HAVCR1, HBA1, HCLS1, HDAC4, HDGF, HDIP1, HDLBP, HECA, HECTD1, HELZ, HERC1, HERC2, HERC3, HERC4, HERPUD1, HES1, HES4, HEXB, HEXIM1, HHEX, HIF1A, HIGD2A, HIPK2, HIPK3, HIVEP1, HK1, HK2, HLA-DMA, HLX, HMGB1, HMGCR, HMGCS1, HMGN5, HMOX1, HNRNPA1, HNRNPA2B1, HNRNPA3, HNRNPAB, HNRNPDL, HNRNPH1, HNRNPH3, HNRNPM, HNRNPR, HNRNPU, HOMER1, HOOK1, HOOK3, HOPX, HPGD, HPGDS, HRAS, HS6ST1, HSP90AA1, HSP90B1, HSPA2, HSPA4, HSPA4L, HSPA5, HSPA8, HSPB9, HSPD1, HSPE1, HSPH1, HTRA1, HTT, HYOU1, ICOSLG, ID3, IFI27L2, IFI30, IFI35, IFI6, IFIH1, IFIT5, IFITM5, IFNAR1, IFNAR2, IFNGR1, IFNGR2, IFRD1, IGF1R, IGF2BP3, IGF2R, IGLL1, IGSF1, IGSF6, IKZF1, IL10RA, IL10RB, IL13RA2, IL15, IL18, IL18R1, IL1R2, IL1RAP, IL2RA, IL2RG, IL4I1, IL6, IL6R, IL6ST, ILRUN, IMPA2, INF2, INHBA, INO80, INPP4A, INPP5A, INPP5D, IPCEF1, IPMK, IPO7, IQGAP2, IQGAP3, IQSEC1, IRAK2, IRF1, IRF2, IRF2BP2, IRF7, IRF8, ITCH, ITGA1, ITGA4, ITGAV, ITGB1, ITGB2, ITM2A, ITPR2, ITSN1, IVNS1ABP, JADE3, JAK1, JAK2, JARID2, JDP2, JMJD1C, JUN, JUND, KANK1, KANSL1L, KAT2B, KCNB2, KCNJ6, KCNMA1, KCNT2, KDM4B, KDM4C, KDM7A, KIAA0232, KIAA0930, KIAA1217, KIAA1671, KIDINS220, KIF13A, KIF13B, KIF5B, KLC1, KLF10, KLF2, KLF6, KLF7, KLHL18, KLHL24, KLHL5, KMT2C, KMT2E, KMT5B, KPNA4, KPNB1, KTN1, LAMA3, LAMP1, LAMP2, LAMTOR3, LAPTM4A, LAPTM5, LARP4B, LASP1, LCORL, LCP1, LCP2, LDHA, LDLRAD4, LFNG, LGALS3, LGMN, LHFPL1, LIMS1, LIPA, LITAF, LMNB1, LNPEP, LPAR6, LPCAT1, LPGAT1, LPIN2, LPP, LRBA, LRCH1, LRP1, LRP5, LRPPRC, LRRFIP1, LRRFIP2, LSM14A, LUC7L, LUC7L2, LY6E, LY75, LY86, LY96, LYN, LYST, M6PR, MACF1, MAD1L1, MAFB, MAFK, MAML2, MAML3, MAMLD1, MAN1A1, MAN1A2, MAN2A1, MANF, MAOA, MAP2K5, MAP3K1, MAP3K5, MAP3K7, MAP3K8, MAP4K3, MAP4K4, MAP7D3, MAPK14, MAPK3, MAPKAPK2, MAPRE1, MAPRE2, MARCKS, MARCKSL1, MARCO, MARK3, MATR3, MBD2, MBNL1, MBNL3, MBP, MCC, MCF2L, MCL1, MCTP2, MCU, MDFIC, MDM2, ME1, MECR, MED13L, MEF2A, MEF2C, MEF2D, MERTK, METRNL, MGA, MGAT4A, MGAT5, MGAT5B, MGST1, MIA3, MICOS10, MICU2, MINDY3, MITF, MKLN1, MLLT10, MLXIP, MMP7, MMP9, MNAT1, MOB1B, MOB2, MOB3C, MOCOS, MON2, MORC4, MOSPD2, MPEG1, MPP1, MPP7, MPZL1, MRAS, MRI1, MRPL57, MRPS6, MRTFB, MS4A4A, MSC, MSN, MSRA, MST1, MT-ATP6, MT-CO1, MT-CO2, MT-CO3, MT-CYB, MT-ND1, MT-ND2, MT-ND3, MT-ND4, MT-ND5, MT-ND6, MT4, MTM1, MTMR3, MTPN, MTSS1, MX1, MXD1, MXD4, MXI1, MYCBP2, MYH9, MYL12A, MYL6, MYLIP, MYO10, MYO18B, MYO1F, MYO9A, MYO9B, MYOF, NAAA, NACA, NADK, NAP1L1, NARF, NAV3, NBAS, NCK1, NCKAP1L, NCOA1, NCOA2, NCOA3, NCOA4, NCOA7, NCOR1, NCOR2, NDEL1, NDFIP1, NDFIP2, NDRG1, NDUFB2, NDUFS8, NEBL, NECAP2, NEDD9, NEK6, NET1, NEU3, NEURL1, NF1, NFATC3, NFE2L2, NFIL3, NFKB1, NFKBIA, NFKBIZ, NHSL1, NISCH, NKD1, NME2, NMI, NMRK2, NOS2, NOTCH2, NPC1, NPC2, NPL, NPM1, NPTN, NR1D2, NR1H3, NR4A2, NR4A3, NRIP1, NRK, NRP1, NRP2, NSA2, NSD3, NT5DC1, NUAK1, NUCB2, NUCKS1, NUCLEOLIN, NUFIP2, NUMB, NUS1, OASL, OAZ1, OGDH, OGT, OSBPL3, OSBPL8, OSBPL9, OSTF1, OTUD1, OXR1, PABPC1, PACSIN2, PAK2, PAK3, PALM2AKAP2, PAN3, PANK3, PAPOLB, PAPSS1, PARD3, PARD3B, PARP8, PARP9, PARVB, PCCA, PCF11, PCMTD1, PCNT, PCNX1, PCSK5, PDCD1LG2, PDCD6IP, PDE10A, PDE3B, PDE4B, PDE4D, PDE7A, PDE8A, PDGFA, PDIA3, PDIA4, PDIA6, PDK4, PDLIM5, PDPK1, PDRG1, PDS5A, PDS5B, PDXDC1, PDXK, PEA15, PECAM1, PEPD, PER2, PFDN1, PFDN6, PFKFB3, PFKFB4, PFKP, PGAM1, PGAP1, PGK2, PGLS, PHACTR3, PHF14, PHF2, PHF20, PHF20L1, PHF21A, PHF3, PHIP, PI4KA, PIAS1, PICALM, PID1, PIK3AP1, PIK3CB, PIK3R1, PIK3R5, PIM3, PIP4K2A, PITPNA, PKIG, PKLR, PKN2, PLA2G15, PLA2G4A, PLA2R1, PLAU, PLBD1, PLBD2, PLCG2, PLCL2, PLCXD1, PLEK, PLEKHA5, PLEKHO2, PLIN2, PLK3, PLOD1, PLOD2, PLSCR1, PLXNA1, PLXNB2, PLXNC1, PLXND1, PMAIP1, PNISR, PNN, PNRC1, POU2F1, PPARG, PPDPF, PPFIA1, PPIA, PPIB, PPIG, PPM1B, PPM1H, PPP1CB, PPP1R12A, PPP1R9A, PPP2CA, PPP2R2D, PPP2R5C, PPP2R5E, PPP3CA, PPP3CB, PPP3R1, PPP4R3A, PPT1, PRCP, PRDM1, PRDX1, PRDX6, PRELID1, PREX1, PRKACB, PRKAG2, PRKAR1A, PRKAR2A, PRKCB, PRKCD, PRKCQ, PRKN, PRKX, PRNP, PRP4K, PRPF38B, PRPF40A, PRR5, PRRC2C, PSAP, PSIP1, PSMA3, PSMA6, PSMA7, PSMB5, PSME1, PSME4, PSPC1, PSTPIP1, PTAFR, PTBP1, PTBP2, PTEN, PTGS2, PTK2, PTMA, PTP4A3, PTPN1, PTPN2, PTPN4, PTPN6, PTPRC, PTPRJ, PTPRK, PTPRM, PTPRS, PUM1, PUM2, PXK, PXN, PXYLP1, QKI, QPCT, QTMAN, R3HDM1, RAB10, RAB11FIP4, RAB14, RAB1B, RAB20, RAB2A, RAB31, RAB3IL1, RAB5C, RAB6A, RAB7A, RAB8B, RABEP1, RABGAP1, RAC1, RACK1, RAD51B, RAG1, RAI1, RALB, RALBP1, RALGAPA2, RALGDS, RAP1A, RAP1B, RAP1GDS1, RAP2C, RAPGEF2, RAPGEF6, RASA2, RASA3, RASAL2, RASGEF1A, RASGEF1B, RASGRP1, RASSF2, RASSF3, RB1CC1, RBBP6, RBM10, RBM23, RBM25, RBM26, RBM3, RBM33, RBM47, RBMS1, RBMXL1, RBPJ, RCOR1, RCSD1, RDX, REL, RELCH, RERE, REV1, REV3L, RFTN1, RGL1, RGS1, RGS10, RGS18, RGS2, RHOA, RHOB, RHOQ, RIC1, RIMS1, RIN2, RIN3, RIOK3, RIPK1, RIPK2, RLF, RNASE6, RNASEK, RNASET2, RNF11, RNF13, RNF130, RNF144B, RNF150, RNF19A, RNF19B, RNF213, RNGTT, RNH1, ROCK1, ROCK2, ROMO1, RP2, RPL10A, RPL11, RPL12, RPL13, RPL14, RPL15, RPL17, RPL18A, RPL19, RPL21, RPL22, RPL22L1, RPL23, RPL24, RPL26L1, RPL27, RPL27A, RPL29, RPL3, RPL30, RPL31, RPL32, RPL34, RPL35, RPL35A, RPL36, RPL36AL, RPL37, RPL37A, RPL38, RPL39L, RPL4, RPL5, RPL6, RPL7, RPL7A, RPL8, RPL9, RPLP0, RPLP1, RPLP2, RPN1, RPS10, RPS11, RPS12, RPS13, RPS14, RPS15, RPS15A, RPS16, RPS17, RPS2, RPS20, RPS21, RPS23, RPS24, RPS26, RPS27A, RPS28, RPS29, RPS3, RPS3A, RPS4Y1, RPS6, RPS6KA2, RPS6KA3, RPS6KA5, RPS7, RPS8, RPSA2, RRAGA, RRAGD, RRBP1, RREB1, RSAD2, RSBN1L, RSF1, RSRC2, RSRP1, RTF2, RTN4, RUBCNL, RUFY3, RUNX1, RXRA, RYBP, RYK, S100A10, S100A11, S100A12, S100A6, S1PR1, SACS, SAMD12, SAMHD1, SAMSN1, SARAF, SASH1, SAT1, SBF2, SBNO1, SCAF4, SCAMP1, SCFD2, SCPEP1, SDC4, SDCBP, SDF4, SDHA, SEC11C, SEC14L1, SEC24C, SEC61B, SEC61G, SEC62, SEC63, SECISBP2L, SEH1L, SEMA3C, SEPTIN11, SEPTIN5, SEPTIN7, SEPTIN9, SERBP1, SERF1B, SERF2, SERINC3, SERP1, SERPING1, SERTAD2, SESN3, SESTD1, SET, SETD5, SF3B1, SFPQ, SFXN1, SGK1, SGK3, SGMS1, SGPL1, SH2D6, SH3BGRL, SH3BGRL3, SH3BP2, SH3BP5, SH3KBP1, SH3PXD2A, SH3PXD2B, SHISA5, SHOC2, SHTN1, SIK1, SIK2, SIPA1L2, SKAP2, SKI, SLA, SLC10A7, SLC12A4, SLC12A7, SLC16A3, SLC16A7, SLC22A23, SLC23A2, SLC24A4, SLC25A13, SLC25A3, SLC25A30, SLC25A36, SLC25A6, SLC2A13, SLC2A14, SLC2A9, SLC30A1, SLC35B2, SLC37A4, SLC38A2, SLC38A6, SLC39A10, SLC40A1, SLC43A2, SLC45A4, SLC4A7, SLC5A3, SLC6A6, SLC7A5, SLC7A6, SLC8A1, SLC9A7, SLC9A9, SLK, SMAD5, SMAD7, SMAP1, SMAP2, SMARCA2, SMARCA5, SMCHD1, SMIM14, SMOX, SMPD1, SNAP91, SNRNP200, SNTB1, SNX10, SNX13, SNX17, SNX2, SNX24, SNX29, SNX5, SNX8, SNX9, SOAT1, SOCS1, SOCS3, SOD1, SON, SORBS1, SOS1, SPAG9, SPCS3, SPECC1, SPEN, SPI1, SPIN1, SPOPL, SPP1, SPPL2A, SPRED1, SPRED2, SPTAN1, SPTY2D1, SQSTM1, SRGN, SRI, SRRM1, SRSF1, SRSF11, SRSF6, SSH2, SSR2, ST3GAL6, ST6GAL1, ST8SIA4, STAB1, STAG1, STAG2, STARD3NL, STAT1, STAT3, STIM2, STK10, STK17B, STK24, STK26, STK3, STOM, STON2, STRN3, STX11, STX2, STXBP5, SULT1E1, SUMO2, SUSD6, SUZ12, SVBP, SVIL, SWAP70, SYNCRIP, SYNE3, SYNGR3, SYNJ1, TAB3, TACC3, TAF3, TAGAP, TALDO1, TAOK3, TAP1, TAP2, TAPBP, TAX1BP1, TBC1D1, TBC1D14, TBC1D15, TBC1D22A, TBC1D5, TBC1D8, TBL1X, TBL1XR1, TBXAS1, TCERG1, TCF12, TCF20, TCF7L2, TCIRG1, TDRD3, TENM3, TENT2, TENT5A, TESK2, TET1, TET2, TF, TFEC, TG, TGFB1, TGFBI, TGFBR1, TGFBR2, TGM4, THOC2, THRAP3, THSD4, TIA1, TIAL1, TIAM1, TIAM2, TIMD4, TIMP2, TIMP3, TIPARP, TKTL1, TLE4, TLE5, TLK1, TLL2, TLN1, TLN2, TLR4, TM9SF2, TM9SF3, TMCC1, TMED10, TMEM123, TMEM131, TMEM131L, TMEM135, TMEM181, TMSB15B, TMSB4X, TMTC1, TMTC2, TNFAIP2, TNFAIP3, TNFAIP8, TNFRSF11A, TNFRSF1A, TNFRSF21, TNIP1, TNIP2, TNKS, TNPO1, TNRC6B, TNRC6C, TNS1, TOMM6, TOMM7, TOP1, TOP2B, TPI1, TPK1, TPM3, TPP1, TPR, TPT1, TRA2A, TRA2B, TRAF3, TRAFD1, TRAK1, TRANK1, TRAPPC8, TRAPPC9, TRIB1, TRIM25, TRIO, TRIP11, TRIP12, TRPC4AP, TRPM7, TRPS1, TSC22D1, TSC22D4, TSPAN12, TSPAN18, TSPAN3, TSPAN4, TSPO, TTC3, TTC7A, TTC7B, TTYH3, TUBA1A, TUBB4B, TUBB6, TUT4, TXN, TXNRD1, U2SURP, UBA52, UBAP2, UBB, UBE2D2, UBE2D3, UBE2E1, UBE2F, UBE2H, UBE2J1, UBE2K, UBE2L3, UBE2Q1, UBE2Q2, UBE2W, UBE3C, UBL3, UBL5, UBQLN1, UBR3, UBR5, UBXN4, UGCG, UGP2, ULK2, UPF1, UPF2, UQCR10, UQCRHL, UQCRQ, URM1, USP10, USP15, USP18, USP22, USP24, USP25, USP3, USP34, USP6NL, USP7, USP8, USP9Y, UST, UTRN, UVRAG, VAPA, VAPB, VAV3, VCAM1, VCAN, VCL, VCP, VDAC1, VDAC2, VGLL4, VIM, VIPR1, VLDLR, VMP1, VPS13B, VPS13C, VPS13D, VPS26A, VPS41, VRK2, VTI1A, WAC, WAPL, WASF3, WASHC2C, WDFY2, WDFY3, WDFY4, WDR1, WDR20, WDR26, WDR33, WDR37, WDR7, WIPF1, WNK1, WSB1, WTAP, WWOX, WWP1, XDH, XPO1, XYLT1, YAF2, YBX1, YTHDC1, YWHAE, YWHAG, YWHAQ, YWHAZ, ZBTB20, ZBTB46, ZC3H11A, ZC3H12A, ZC3H12C, ZC3H13, ZC3H15, ZC3H3, ZC3HAV1, ZDHHC14, ZDHHC17, ZDHHC20, ZEB1, ZEB2, ZFAND3, ZFAND5, ZFAND6, ZFC3H1, ZFHX3, ZFP36L1, ZFP36L2, ZHX2, ZMIZ1, ZMIZ2, ZMYND11, ZNF207, ZNF217, ZNF326, ZNF385B, ZNF407, ZNF516, ZNF593, ZNF644, ZNF704, ZNF706, ZNF827, ZNFX1, ZNRF2, ZSWIM6, ZYX
